Paper: PMC8298039
Gene lists read by software from the paper's tables and supplementary files (Rummagene). Names were converted to human gene symbols, whatever the organism studied; row order is not kept.

Column: fgene-12-680115.nxml--Gene_name
Caption: 2–Δ Δ Ct method (Livak and Schmittgen, 2001). The primer sequences are listed in **Table 3**  Specific primers for qRT-PCRFIGNL1MSX1RUNX2SOX9CHST3CHST13GAPDH
Genes (7): CHST13, CHST3, FIGNL1, GAPDH, MSX1, RUNX2, SOX9

Column: Table_8.XLSX-Sheet1-RNA-seq_data; Table_1.XLSX-Sheet1-RNA-seq_data
Caption: left-side and the normal right-side mandibular condyle of affected chicks with left mandibular curvature (**Supplementary Table 8**)  The list genes were identified as both DEGs and DMGs in the left-side (affected-side) and the right-side (nor-mal-side) mandibular condyle of crossed beak chicks  Click here for additional data file
Genes (13): ARHGAP15, DACT1, FIBIN, FIGNL1, IFI6, MAP2, MSI2, NPAS3, RAB3C, RUMY1, UROD, ZNF469, ZNF703

Column: Table_3.XLS-Sheet1-gene
Caption: the methylation status of genes, the GO and KEGG databases were used to annotate (**Supplementary Table 3**)  Information of DMGs in the left-side (affected-side; L) and the right-side (normal-side; R) man-dibular condyle of crossed beaks  Click here for additional data file
Genes (1513): A4GNT, ABHD18, ABHD8, ABL1, ACOX3, ACTN1, ACVR1, ADAM33, ADAMTS15, ADAMTS6, ADAMTSL1, ADAR, ADCK2, ADGRB3, ADGRL3, ADIRF, ADK, ADORA2B, ADRA1D, ADRB2, AEBP2, AFF2, AGAP1, AGTPBP1, AHSG, AKAP12, AKAP13, AKAP9, AKIRIN2, AKR1D1, AKT2, ALCAM, ALDH4A1, ALDH8A1, ALG10, ALKBH3, ALOX5AP, ALX1, ANGEL1, ANGPT4, ANK3, ANKRD11, ANKRD44, ANKRD55, ANKS1A, ANKS1B, ANO1, ANO2, ANTXR2, ANXA1, ANXA4, AOAH, AP1S3, AP5M1, APLP2, APPBP2, ARAP3, ARF5, ARFGAP1, ARHGAP12, ARHGAP27, ARHGAP45, ARHGEF17, ARHGEF18, ARHGEF38, ARHGEF6, ARHGEF7, ARHGEF9, ARID1B, ARID4B, ARID5B, ARMH1, ARRDC3, ARSI, ARTN, ASAP1, ASCC1, ASIC2, ASIC4, ASRGL1, ASS1, ASTN2, ASXL3, ATAD2B, ATCAY, ATF7, ATG16L1, ATL1, ATOH8, ATOSA, ATP10B, ATP11C, ATP23, ATP2B1, ATP6V1G1, ATP7B, ATP8B1, ATRN, ATRNL1, ATXN1, AUP1, AUTS2, AVPR1A, AXIN2, B3GLCT, B4GALNT3, B4GALT4, B9D1, BAIAP2, BAK1, BANP, BARD1, BARX1, BARX2, BBS4, BCAS1, BCL11B, BCL2L11, BCL9L, BCOR, BCORL1, BDP1, BEND2, BHLHE40, BIN1, BIN2, BIN3, BLK, BMP10, BMP4, BMP8A, BMPR2, BOK, BOP1, BPI, BPNT2, BRICD5, BTBD6, BTF3, BUB3, BUD13, C11orf24, C11orf87, C1D, C1QTNF6, C1orf232, C2CD2L, C2CD4C, C9orf72, CAAP1, CABLES1, CACNA1B, CACNA1E, CACNA1G, CACNB4, CACNG3, CACNG4, CADM1, CADM2, CALM2, CALML4, CALN1, CAMK2N2, CAPN1, CAPN5, CASK, CASZ1, CBR4, CCBE1, CCDC12, CCDC59, CCDC82, CCDC85A, CCKAR, CCN1, CCNA1, CCND2, CCNT1, CD1B, CD1C, CD2AP, CD36, CD38, CD40, CD44, CD72, CD82, CD8A, CD93, CDC37L1, CDC40, CDC5L, CDCA7, CDH11, CDH15, CDH4, CDK5R1, CDKN1A, CDKN1B, CDKN2C, CECR2, CELA1, CELF2, CELF3, CENATAC, CENPC, CENPW, CENPX, CFAP100, CFAP119, CFAP20DC, CGA, CHAT, CHD7, CHGA, CHIC1, CHID1, CHL1, CHN2, CHORDC1, CHRM2, CHRM3, CHRNA4, CHST13, CHST3, CHST6, CHST7, CHST8, CITED2, CLDN14, CLDN2, CLDN9, CLIC4, CLK4, CMIP, CMPK2, CMTM7, CNBP, CNGA2, CNP, CNTFR, CNTLN, CNTN5, CNTNAP4, COA7, COG6, COL12A1, COL1A1, COL26A1, COL3A1, COL4A2, COL5A1, COL6A1, COL8A1, COPB2, COPS7B, COQ6, CORO1C, CORO2A, CORO2B, CORO7, CPAMD8, CPLX1, CPLX4, CPQ, CPS1, CRACDL, CREB3L1, CRIM1, CRLF2, CRTAC1, CRYBB1, CSRNP1, CST3, CTAGE1, CTBP1, CTNNA1, CTSC, CTTNBP2NL, CUX1, CUX2, CWC22, CXXC5, CYGB, CYP11A1, CYP26B1, CYP27C1, CYP2D6, CYP3A4, CYRIA, CYTH4, DAAM1, DAB2, DAB2IP, DACH1, DACT1, DAPK3, DCHS1, DCN, DDHD1, DDX1, DGCR2, DGKE, DGKK, DHRS4, DHX38, DIP2B, DIP2C, DIPK2A, DIS3L2, DKK1, DLEC1, DLG1, DLGAP3, DLK2, DLX3, DLX4, DLX6, DMAP1, DMBX1, DMD, DMRT3, DNAH1, DNAJB6, DNAJC10, DNAJC3, DNAJC6, DNMT3B, DOK2, DOT1L, DPH1, DPH6, DPYSL4, DUSP14, DUSP28, DUSP6, DYSF, EBF3, EDA, EDIL3, EDRF1, EEF2K, EEFSEC, EFNA2, EGFL6, EGR1, EHBP1, EIF3D, EIF4B, EIF4E3, ELAVL2, ELF1, ELF3, ELK3, ELN, ELOVL6, EML1, EMX1, EMX2, EN1, EN2, ENKD1, ENPP6, ENPP7, EOLA2, EPAS1, EPHA10, EPHA4, EPHA7, EPHB1, EPHB2, EPHB3, ERG, ERMARD, ETF1, ETFA, ETS1, ETS2, EVI5L, EXOC2, EXOC3L4, EXOG, EXT1, EYA1, EYA2, F2R, FAAH2, FABP3, FAHD2A, FAM107B, FAM110B, FAM110C, FAM124A, FAM13A, FAM180A, FAM181B, FAM222A, FAM241A, FAM3C, FAM43A, FAM53A, FAM53B, FAM76A, FAM76B, FAM81B, FANCL, FAT3, FBLN2, FBN1, FBN2, FBRSL1, FBXL18, FBXL7, FEM1B, FERD3L, FERMT2, FGF10, FGF13, FGF18, FGF9, FGFR2, FGFR3, FHL2, FIBIN, FIGNL1, FILIP1, FKBP10, FKBP1A, FKBP1B, FLAD1, FLI1, FLNA, FLRT2, FLRT3, FLT1, FLT4, FMNL1, FMNL2, FMNL3, FMOD, FOXA1, FOXA2, FOXE3, FOXF2, FOXK1, FOXK2, FOXL3, FOXO6, FOXP1, FOXP4, FOXS1, FRMD4B, FRMD5, FRYL, FSHR, FSTL5, FUT8, FXR1, FZD2, FZD7, GAB1, GABRG3, GABRP, GAD1, GALNT16, GALNT17, GALNT7, GALNT9, GALR1, GAPVD1, GARNL3, GAS1, GAS2L1, GATA3, GATA4, GATA6, GBE1, GBX1, GCNT1, GCSH, GDF10, GDPD4, GDPD5, GFPT2, GFRA2, GFRAL, GGACT, GHITM, GHRHR, GIMAP1-GIMAP5, GINS1, GJA1, GJA5, GJA8, GJD4, GLCE, GLI2, GLRA1, GNAO1, GNAS, GNPNAT1, GOT1, GPAT3, GPATCH8, GPC1, GPC5, GPD2, GPM6A, GPNMB, GPR143, GPR156, GPR19, GPR26, GPR39, GPR85, GRAMD1B, GRAMD2B, GRHL1, GRIK1, GRIN3A, GRIP2, GRM3, GRM4, GRP, GRPR, GRXCR1, GRXCR2, GSC, GSE1, GSG1, GSX2, GZMK, HABP2, HACE1, HAND2, HAO1, HAPLN1, HDAC1, HES1, HES4, HES6, HEYL, HGF, HHIPL2, HIC1, HIF1AN, HINT2, HINT3, HIP1, HIPK3, HJV, HK2, HLA-DMA, HLX, HM13, HMGXB3, HOXA3, HOXB13, HOXB2, HOXB4, HOXC13, HOXC4, HOXC6, HOXD12, HOXD3, HPF1, HPSE2, HS3ST3A1, HS3ST4, HS3ST6, HS6ST1, HS6ST2, HS6ST3, HSD11B2, HSD17B11, HSD17B3, HSD17B4, HSPBAP1, HTR1A, HTR2C, HTR3A, HTR5A, HYOU1, IDI2, IER5L, IFI27L2, IFI6, IFNGR1, IFRD1, IGDCC3, IGF1R, IGF2BP3, IGFBP4, IGSF1, IGSF11, IGSF3, IKBIP, IL12A, IL15, IL17RD, IL17REL, IL1RAPL2, IL20RB, IL6, ILF3, IMPDH2, IMPG1, IMPG2, INO80D, INPP5D, INSIG1, INTS5, IQGAP1, IRF2, IRX2, IRX3, ISL1, ISOC2, ITGA6, ITGB1, ITGB5, IVD, JADE2, JAK1, JAM2, JARID2, JDP2, KALRN, KANSL1, KAT2B, KAT6A, KAT6B, KATNAL1, KAZALD1, KAZN, KCNAB1, KCNE4, KCNG3, KCNH1, KCNIP1, KCNJ12, KCNJ15, KCNJ16, KCNJ9, KCNK12, KCNMB4, KCNRG, KCTD1, KCTD12, KCTD16, KCTD3, KDM4A, KDM4C, KDM6A, KDM8, KHDRBS2, KIAA1217, KIAA1549L, KIF2A, KIF2B, KIRREL3, KIZ, KL, KLF10, KLF4, KLF6, KLF9, KLHL1, KLHL20, KLHL28, KLHL3, KLHL40, KMT2E, KPNA6, KRAS, KRR1, KTN1, LACC1, LAMA4, LAMB1, LAMTOR2, LAPTM5, LBX2, LCORL, LDB2, LDLRAD4, LEF1, LETM2, LETMD1, LFNG, LGI2, LGSN, LHX1, LHX5, LHX6, LHX8, LIMA1, LINGO2, LIX1L, LLGL1, LLPH, LMCD1, LMNA, LMO4, LMO7, LMX1A, LOXL1, LOXL3, LRCH2, LRFN3, LRFN5, LRIG1, LRIG2, LRIG3, LRR1, LRRC10B, LRRC2, LRRC26, LRRC4C, LRRC75A, LRRN3, LRRTM1, LRTM1, LSAMP, LSMEM1, LUZP2, LY96, LYPLAL1, MAB21L1, MACF1, MACROH2A2, MAD1L1, MAFB, MAGI1, MAGI2, MAGI3, MAML2, MAML3, MAN1A1, MAN1C1, MAN2A1, MAN2A2, MANEAL, MAP2, MAP2K7, MAP3K1, MAP3K15, MAP3K7, MAP4, MAPK8IP2, MAPKAP1, MAPKBP1, MAPT, MARVELD3, MAS1, MBNL1, MBNL2, MBNL3, MCTP2, MDFIC, MECOM, MED13L, MEF2A, MEF2D, MEGF9, MEIS1, MEIS2, MELTF, MEOX1, METRNL, MEX3D, MFN1, MGA, MGAT4C, MGAT5B, MGMT, MGST1, MIB1, MICU2, MID1, MID1IP1, MID2, MINDY4, MISP, MKI67, MKNK1, MLLT10, MMADHC, MME, MMP15, MN1, MNT, MOB2, MOB4, MOCS1, MPDZ, MPHOSPH6, MPP2, MPRIP, MREG, MRM1, MRPS23, MRPS30, MRPS35, MRPS5, MRPS6, MSI2, MSRB3, MST1R, MSX1, MSX2, MTHFD1L, MTHFSD, MTPN, MTX3, MVB12B, MVP, MYC, MYH7B, MYL10, MYL12B, MYL3, MYLK2, MYO9A, MYRF, NAA20, NAB1, NACC2, NALF2, NAP1L1, NAV2, NBEA, NCAM1, NCEH1, NCOR2, NDEL1, NDFIP1, NDFIP2, NDST2, NECTIN1, NEDD1, NELL2, NFASC, NFATC2, NFIA, NFIC, NHEJ1, NHS, NKX1-1, NKX2-2, NKX2-4, NKX6-1, NLGN1, NLGN4Y, NLK, NMRK1, NMUR1, NOD1, NOG, NOL4, NOS1AP, NOTCH2, NOX3, NPAS3, NPC2, NPLOC4, NPS, NPY5R, NR0B1, NR2F1, NR2F2, NR3C1, NR4A2, NR6A1, NRARP, NRBP2, NRGN, NRIP1, NRP2, NRXN3, NSG2, NSUN3, NT5C2, NT5DC3, NTM, NTMT1, NTN1, NTN3, NTPCR, NTRK2, NTRK3, NTS, NUAK1, NUAK2, NUBPL, NUDCD3, NUDT12, NUMB, NUS1, NXPH2, NXPH3, NXPH4, NYX, OAZ2, OBI1, OCA2, OLFM1, OLFM4, OLFML2A, OLIG2, ONECUT1, ONECUT2, OPCML, OPN5, OPRL1, OPRM1, ORM1, OSBP2, OSBPL8, OSR1, OSTM1, OVOL2, OXSR1, P2RY6, P2RY8, PACRGL, PACSIN1, PAFAH2, PAG1, PAK3, PALM2AKAP2, PAPPA, PAPPA2, PARD3B, PARP16, PARP6, PARP8, PATL1, PAX1, PAX2, PAX3, PBX1, PCCA, PCDH1, PCDH10, PCDH11X, PCDH15, PCDH17, PCDH19, PCDHGC3, PCNX4, PCSK2, PDCD11, PDE1A, PDE4D, PDGFB, PDGFRA, PDPR, PDSS2, PDXDC1, PEBP4, PEMT, PFKFB3, PGAM5, PGBD5, PGLYRP2, PGM3, PGR, PGRMC1, PHACTR1, PHAX, PHEX, PHF2, PHF21A, PHF21B, PI4KB, PID1, PIK3C3, PIK3CB, PIK3R1, PIK3R3, PIM3, PITRM1, PITX1, PITX2, PJA2, PKN2, PKNOX2, PLCD4, PLCE1, PLCG1, PLCG2, PLCL1, PLD1, PLEKHA6, PLEKHO2, PLOD2, PLPP1, PLPPR1, PLRG1, PLXNA1, PLXNA2, PLXNB2, PLXNC1, PLXND1, POGLUT1, POLG, POLR2H, POMC, POP4, POSTN, POU3F1, POU3F3, POU4F3, PPARA, PPARGC1A, PPFIBP1, PPIF, PPM1H, PPP1CC, PPP1R12B, PPP1R26, PPP1R3A, PPP1R9A, PPP3CA, PPP4R4, PRDM13, PRDM16, PRELP, PRICKLE1, PRICKLE2, PRIMA1, PRKAG2, PRKRIP1, PRKX, PRMT8, PROX1, PRPS2, PRR35, PRRG1, PRSS35, PSAT1, PSMD6, PSMD7, PSMF1, PTCH2, PTCHD1, PTGFRN, PTH2R, PTP4A2, PTPN4, PTPRC, PTPRD, PTPRG, PTPRN2, PTPRS, PTPRU, PTRHD1, PURA, PUS3, PWWP2A, PWWP2B, QKI, QSER1, QTMAN, R3HDM2, RAB11FIP4, RAB11FIP5, RAB12, RAB24, RAB28, RAB2A, RAB3C, RAB3IL1, RACGAP1, RAD18, RAD54L2, RADX, RALYL, RAP1GAP2, RAP1GDS1, RAPGEF2, RARB, RASA3, RASAL3, RASD1, RASEF, RASGEF1C, RASGRF2, RASGRP3, RASSF9, RBFOX3, RBM19, RBM3, RBM47, RBM8A, RBMS1, RCAN1, RCC1, REEP1, REPS2, RERE, RET, REV1, REXO2, RFC3, RFX2, RFX4, RFX6, RGL4, RGMA, RHBDF2, RHOB, RHOH, RHOU, RIMS3, RIT2, RNASEH2B, RND3, RNF122, RNF144A, RNF169, RNF216, RNF220, RNF32, RNF44, RNPEP, ROBO1, ROBO2, RORB, RPEL1, RPL29, RPL36, RPS19BP1, RRAGC, RRBP1, RRP15, RRS1, RSPO4, RTN4, RTN4R, RUMY1, RUNX1, RUNX2, RUNX3, RUSC1, RWDD3, RXFP2, RXRA, RYBP, S1PR3, SAFB2, SAMD10, SAMD11, SAMD4A, SAMD5, SAMSN1, SARDH, SARNP, SATB1, SATB2, SCARA5, SCARF2, SCHIP1, SCN5A, SCNN1A, SDCBP, SEC14L5, SEC16A, SEC24D, SEMA3A, SEMA3C, SEMA3D, SEMA3E, SEMA4G, SEMA6A, SEMA7A, SEPTIN11, SEPTIN5, SEPTIN9, SERGEF, SERINC2, SERPINH1, SETBP1, SETD4, SF3A3, SF3B3, SFXN3, SGCG, SGIP1, SGK1, SH2B3, SH3GL1, SH3GL2, SH3RF1, SHC2, SHH, SHOX, SIAH1, SIK1, SIM2, SIRT3, SIX2, SIX3, SIX6, SKAP1, SKAP2, SKOR2, SLA2, SLC12A2, SLC12A4, SLC13A1, SLC16A1, SLC1A3, SLC22A31, SLC25A1, SLC25A22, SLC25A26, SLC25A37, SLC29A1, SLC29A4, SLC2A10, SLC2A12, SLC2A2, SLC35F1, SLC38A2, SLC38A3, SLC38A4, SLC39A10, SLC41A3, SLC46A2, SLC48A1, SLC49A4, SLC4A1, SLC5A8, SLC5A9, SLC60A1, SLC6A15, SLC6A6, SLC6A9, SLC7A6OS, SLC9A8, SLIT2, SLITRK1, SLITRK2, SLITRK6, SMAD6, SMAD7, SMAP2, SMARCA1, SMARCA2, SMARCAD1, SMC1A, SMG6, SMPD3, SMUG1, SMURF2, SMYD3, SNAP47, SNCAIP, SNRPD3, SNTG2, SNX10, SNX11, SNX24, SNX33, SOD2, SOD3, SORBS2, SORL1, SOX10, SOX14, SOX2, SOX21, SOX5, SOX8, SOX9, SP2, SPATA16, SPATA20, SPDEF, SPECC1, SPEN, SPHK1, SPIDR, SPOCK2, SPON1, SPRED2, SPRY2, SPRY4, SPSB1, SPTY2D1, SREBF1, SRPRB, ST6GAL2, ST7L, ST8SIA2, ST8SIA4, STAG2, STAT4, STC1, STIM2, STK10, STK35, STK40, STON1, STT3A, SULT1E1, SUN2, SUPT3H, SUPT4H1, SUPT7L, SV2C, SWAP70, SYNCRIP, SYT10, SYTL4, TAB3, TAF6, TAGLN, TANC1, TARBP1, TARS2, TAS2R7, TASL, TBC1D12, TBC1D20, TBC1D4, TBCA, TBL1X, TBL1XR1, TBR1, TBX1, TBX15, TBX18, TBX2, TBX3, TBX5, TCEANC, TCEANC2, TCERG1, TCERG1L, TCF24, TCF7L2, TCOF1, TDRD15, TEAD1, TEK, TEKT3, TENM4, TET2, TFAP2D, TFCP2L1, TFDP1, TFEC, TFIP11, TGFA, TGFB1I1, THOC2, THRB, THUMPD3, TIPE1, TLE1, TLE3, TLE4, TLL1, TLX1, TM2D1, TMCC1, TMCC2, TMEM108, TMEM132B, TMEM132C, TMEM161B, TMEM167A, TMEM182, TMEM200B, TMEM243, TMEM260, TMEM278, TMEM47, TMEM51, TMEM72, TMEM98, TMPRSS9, TMTC1, TNFAIP3, TNFRSF13B, TNIK, TNIP2, TNIP3, TNMD, TNRC6A, TNS1, TOM1L1, TOP1, TOP2B, TOR1A, TOR2A, TOX2, TP63, TPBGL, TPCN1, TPP1, TPRG1L, TPT1, TRABD, TRABD2A, TRABD2B, TRAF1, TRAF2, TRAF3IP3, TRERF1, TRIB1, TRIM2, TRIM8, TRPC4, TRPC4AP, TRPC7, TRPS1, TRPV2, TSC22D1, TSC22D3, TSHZ3, TTC7B, TWIST2, TYR, TYRP1, TYW5, UACA, UBAC2, UBASH3B, UBB, UBE2E1, UBE2E3, UBE3A, UCKL1, UFC1, UGCG, UNC119, UNC5B, UNC5C, UQCR10, UQCRFS1, UROD, USP1, USP2, USP38, USP44, USP47, VASH2, VASN, VAV2, VAX1, VEGFA, VEZF1, VILL, VSTM2B, VWA8, VWC2L, VWF, VXN, WASF2, WASF3, WBP1L, WDFY2, WDR11, WDR36, WFDC1, WFIKKN1, WFS1, WLS, WNT1, WNT11, WNT7B, WT1, WWC1, XCR1, XIRP1, XKR5, XPR1, XYLT1, YOD1, YWHAH, ZAP70, ZBED1, ZBTB18, ZBTB32, ZBTB35, ZBTB7C, ZC3H11B, ZC3H12A, ZC3H12C, ZDHHC2, ZEB2, ZFAND6, ZFC3H1, ZFHX3, ZFP36L1, ZFPM1, ZHX2, ZIC5, ZMYND11, ZNF423, ZNF469, ZNF503, ZNF516, ZNF608, ZNF609, ZNF638, ZNF648, ZNF703, ZSWIM6
